Source: Rummagene, which extracts columns of genes from supplementary tables. Genes are given as human symbols even where the study used another organism, and not in the table's order.

Genes (7): TAS2R1, TAS2R10, TAS2R14, TAS2R16, TAS2R38, TAS2R4, TAS2R7
Column: molecules-28-03298.nxml--Ratio_Human_Cellular

Paper: PMC10141849
